Paper: PMC2713996
Gene lists read by software from the paper's tables and supplementary files (Rummagene). Names were converted to human gene symbols, whatever the organism studied; row order is not kept.

Column: 1471-2164-10-308-S1.xls-Sheet1-Unnamed_0
Caption: Of the **1**  Additional file 1Human homologs of genes competitively regulated by EE2 and ZM  Click here for file
Genes (118): ARHGAP17, TNNT2, QKI, CACNA1H, CTNND2, ID2, MSRB1, NRG3, CYP17A1, CNKSR2, SLC22A2, C2CD4C, ITFG1, CLSTN3, GAS1, TLX3, RAB11B, AGT, PLCD4, PAN3, PLP2, PTN, PHC2, KDELR2, RHO, CYP2U1, MT-ND5, NHERF1, SNX21, FBXO30, TINAGL1, GMFG, MIMS2, DPYS, PSMB6, USP1, CDKL5, TRPM1, C3, MYBPC3, ZFP36L1, FBXO5, SLC23A1, WRNIP1, SKAP2, GPT2, FNTA, SELENOT, CD109, C5orf24, CYP2C19, TMEM120A, RHOG, GSTO1, MYO1F, MYH1, SLC6A4, CYSLTR2, TM7SF2, PCDHB7, LRRTM1, GSTT1, FABP7, SLA, CLU, RSBN1L, DCTN6, INHA, FUCA2, ZMYND11, ANXA1, FIBP, CASP8, NR1I2, DDX28, TIMP3, TRIB1, PTPRN, DGKA, GPR26, ACAA1, G2E3, GADD45B, SH2D3C, ANKIB1, BTBD16, CFAP74, DUSP6, MGLL, SLC2A2, UGT1A6, TGM1, RGR, AMPD1, RAMP1, LRRN4, GIMAP4, ZBTB46, ESRP1, PPTC7, PURA, MAN1A1, PBLD, DPYSL3, CRYM, GLTP, TMEFF1, EDNRA, PSMC1, CCDC170, CLDN19, PTER, PTBP3, HBZ, XPR1, RPS14, EFNB3, SAMD12

Column: 1471-2164-10-308-S2.xls-Sheet1-Unnamed_0
Caption: Of the 173 regulated genes, 71 genes were modulated by EE**2**  Additional file 2Human homologs of genes non-competitively regulated by EE2 and ZM  Click here for file
Genes (117): EPDR1, SRGAP2, ECT2, GNGT2, SLC22A17, NETO2, GIGYF1, GLUL, TADA3, TARS2, MTMR1, DZANK1, HHIP, SBF1, HPF1, MYB, FASTK, MYO19, NT5DC1, DEK, ZC3H12C, ABLIM1, GGNBP2, C19orf47, KLHL22, ANKRD13A, KPNA4, PNKP, TRAF6, CBL, ANKRD11, TCP11L1, KIF3A, EMILIN1, SMARCAL1, SMG6, FSTL3, CLCN3, RNF19A, RAB6B, TCF12, NR4A3, ACCS, ATP11B, SERPINH1, ADD2, MTM1, RTCB, B3GLCT, NOM1, TGM7, TMEM168, DHX30, DDX18, EEA1, FAM20C, CNTLN, ARHGEF10, PTGS2, CALD1, WDR26, RALBP1, PTS, RASA1, BRD3, RNF146, UXS1, ZFYVE28, CCDC171, OAF, BAZ1B, CAPN15, GALNT6, STAT1, HOXD3, ARHGEF11, HOMER2, IQCE, TRAPPC10, FRMD5, ENC1, DAAM1, SPTBN4, AARSD1, ZEB1, IL1RAPL2, LMAN2, RIBC2, MAPK7, KIF13B, TBC1D14, SRCAP, ITPR1, TFRC, TAF5L, CA4, MR1, PTPN12, DICER1, GFM2, HOXA2, CEP162, FCHO2, LCORL, TMTC2, SGPP2, TTYH2, KBTBD3, EPHA2, RBBP6, U2AF1, HYCC1, RGS17, SMOX, CLOCK, AFF4, CYP1B1
